Gene lists read by software from the paper's tables and supplementary files (Rummagene). Names were converted to human gene symbols, whatever the organism studied; row order is not kept.

Genes (1009): ABI3BP, ABL2, ABRACL, ACAP2, ACKR3, ACKR4, ACOD1, ACSL5, ACVR1C, ADA2, ADAMTSL3, ADCY3, ADCY7, ADGRD1, ADGRG2, ADGRG5, ADGRG6, ADM2, ADORA3, AFAP1L2, AGO1, AGO4, AHCY, AHNAK2, AHR, AIF1, AIF1L, AKAP5, AKR1C3, ALDH1A3, ALOX5AP, AMIGO1, ANGPT2, ANGPT4, ANKRD37, ANTXR1, AOC1, AP1G2, APAF1, APBB1IP, APH1A, APOD, ARAP2, ARF3, ARHGAP11A, ARHGAP15, ARHGAP25, ARHGAP27, ARHGAP30, ARHGAP4, ARHGAP45, ARHGAP9, ARHGDIB, ARHGEF18, ARID3A, ARL4C, ARL4D, ARL5A, ARMH4, ARRB1, ARRB2, ARSB, ASAH1, ASPHD2, ATF7, ATP11C, ATP13A3, ATP1B1, ATP2A3, ATP7A, ATP8B4, AXL, B2M, B3GALT2, B3GNT9, BANK1, BAZ2A, BBX, BCL11B, BHLHA15, BIN2, BIRC3, BLTP2, BMAL1, BMP4, BMP7, BMPR2, BPI, BTK, C1QA, C1QC, C1QTNF3, C1QTNF7, C1R, C1RL, C1S, C2, C3AR1, C4BPA, C5AR1, C5AR2, C6, C7, CACNA2D2, CACNB4, CADM1, CADM3, CALHM2, CALHM5, CAMK1D, CAPN3, CAPN5, CASP8, CASS4, CAST, CBX7, CCDC141, CCDC146, CCDC8, CCL21, CCL24, CCL26, CCL5, CCND1, CCNG1, CCR3, CCR5, CCR6, CCRL2, CD14, CD180, CD1D, CD1E, CD2, CD200R1, CD22, CD226, CD244, CD247, CD27, CD274, CD276, CD300A, CD300E, CD300LF, CD302, CD38, CD3D, CD3E, CD3G, CD4, CD40LG, CD47, CD5, CD53, CD55, CD6, CD68, CD69, CD72, CD74, CD79A, CD81, CD84, CD86, CD8A, CD8B, CD96, CDC25B, CDCA7L, CDK4, CDKAL1, CDKN2B, CENPF, CENPL, CEP19, CFP, CIITA, CILP, CKAP2L, CLDN11, CLDN4, CLEC4A, CLEC7A, CLEC9A, CLMP, CLNK, CMKLR1, CMKLR2, CMTM3, CMTR2, CNN2, CNRIP1, COL14A1, COL1A1, COL1A2, COL6A6, COL8A1, COLEC12, COPG2, COTL1, CPZ, CR2, CREB3L2, CRTAM, CRYBG3, CSF1R, CSF2RB, CSGALNACT1, CST7, CTHRC1, CTSC, CTSK, CTSS, CTSW, CX3CR1, CXCL10, CXCL11, CXCL12, CXCL13, CXCL9, CXCR4, CXCR6, CYBB, CYFIP2, CYSLTR1, CYTH4, CYTIP, DAPP1, DBN1, DCK, DCN, DDAH1, DDR2, DENND10, DENND2D, DENND4A, DERL3, DHRS9, DIAPH2, DIPK2A, DIXDC1, DOCK10, DOCK2, DOCK8, DOK1, DPP4, DPY19L3, DPYS, DTX3L, DUSP2, DUSP26, DUSP4, DUSP7, DUSP9, EBF3, EEF1A1, EEF1AKMT3, EEF2, EEIG2, EFHD2, EHHADH, EIF2AK2, EIF4B, ELANE, ELF4, ELFN2, EMB, EML4, EMX2, ENC1, ENPP5, EOMES, EPB41L3, EPSTI1, ERAP1, ERAP2, ERBB3, ERCC8, ETV1, EVI2A, EVI2B, F13A1, F5, FADS2, FAM124B, FAM171A1, FAM43A, FAS, FASLG, FAT4, FBLN1, FBLN5, FBN1, FBXO21, FBXO7, FCER1A, FCER1G, FCGR1A, FCGR2B, FCGR3A, FCHSD1, FCRL1, FCRL5, FERMT3, FGD3, FGF10, FGF22, FGL2, FGR, FIBIN, FMNL1, FMOD, FN1, FNBP1, FNDC1, FOLR2, FOXF2, FOXK1, FOXN2, FRMD4B, FRMD8, FSIP1, FSTL1, FUT8, FYB1, FZD1, FZD7, GABARAPL1, GABPB2, GALK2, GALNT12, GALNT15, GALNT3, GALNTL5, GANC, GAPT, GAS7, GBP6, GCA, GCNT1, GDPD1, GFI1, GIMAP2, GIMAP6, GK5, GLA, GLIPR1, GLT8D2, GMFG, GMIP, GNA15, GNLY, GNS, GPR137B, GPR156, GPR171, GPR21, GPR34, GPR65, GPX1, GRAMD2B, GRAP2, GRK6, GSPT2, GXYLT1, GXYLT2, GZMA, GZMM, HAS2, HAVCR2, HBB, HCK, HCLS1, HCST, HERC6, HEXB, HFE, HMBOX1, HMGA1, HNMT, HOPX, HPCA, HPGD, HPGDS, HPSE, HS2ST1, HSD17B11, HTR1B, HVCN1, IDO1, IFI44, IFI44L, IFIH1, IFIT1, IFIT2, IFIT3, IFIT5, IFNAR2, IFNG, IGDCC4, IGF1, IGF1R, IGSF6, IKZF1, IKZF2, IKZF3, IL10, IL10RA, IL12RB1, IL12RB2, IL15, IL15RA, IL16, IL17RB, IL2RB, IL2RG, IL33, IL33R, IL7, IMPA2, INPP5D, INPPL1, IPCEF1, IPMK, IQGAP1, IQGAP2, IRAG2, IRF1, IRF5, IRF8, IRS1, ISLR, ITGA4, ITGA9, ITGAL, ITGAM, ITGB2, ITGB7, ITK, ITM2C, ITPR3, JAK3, JAKMIP3, JAML, JCHAIN, KANK2, KAZALD1, KCNA3, KCNAB2, KCTD12, KDM3A, KDM3B, KDM5A, KDR, KIAA0040, KIF1A, KIF20A, KIF21B, KLB, KLHL13, KLHL14, KLHL29, KLHL6, KLHL8, KNG1, KNTC1, KYNU, LACC1, LAIR1, LAMP3, LAP3, LAPTM5, LASP1, LAT2, LCK, LCP1, LCP2, LDHA, LDLRAD3, LEPR, LHFPL2, LHX6, LIF, LIMD2, LIMK1, LIPA, LIX1L, LLGL1, LMNB1, LMNB2, LMO2, LNPEP, LOXL1, LPAR1, LPAR5, LPCAT2, LPXN, LRATD1, LRRC17, LRRC32, LRRC75A, LRRC8C, LRRK2, LST1, LTBP1, LTBP2, LUM, LY86, LY96, LYL1, LYN, LYPD6, LYST, LYVE1, LYZ, MAF, MAN1A1, MAN2A1, MANEA, MAP3K1, MARCHF1, MARCKS, MARCKSL1, MAT2B, MAX, MBOAT1, MCEMP1, MCOLN2, MEOX1, MEST, METTL4, MFAP5, MID1, MILR1, MLKL, MLLT3, MMP14, MMP16, MMP2, MMP27, MMRN1, MNS1, MOB3A, MOG, MPEG1, MPP1, MPP7, MRC1, MREG, MS4A8, MSN, MSR1, MSTN, MT3, MTA2, MTSS1, MX2, MYBL1, MYCBP2, MYD88, MYEF2, MYO1F, MYOF, NAALADL1, NAB2, NAIP, NAPEPLD, NCEH1, NCF2, NCKAP1L, NDC80, NEURL1B, NFE2L3, NFIB, NFIX, NGFR, NHLRC2, NKG7, NLRC3, NLRC4, NLRC5, NLRP3, NMI, NONO, NOTCH2, NOX4, NPHS2, NPL, NRDE2, NREP, NRXN1, NRXN2, NSG1, NT5DC1, NUCB2, NUDT9, NUGGC, NUP210, NUP58, NXPE4, NXPH4, NYNRIN, OGFR, OLFML2A, OLFML3, ORAI1, OSBPL5, OSCAR, OSR2, P2RX4, P2RX5, P2RX7, P2RY12, P2RY13, P2RY14, P2RY6, P4HA1, PAFAH1B3, PAG1, PAK1, PAMR1, PAPSS1, PAPSS2, PARD3B, PARP14, PARP8, PARP9, PARPBP, PCBP2, PCDH18, PCOLCE2, PDCD1LG2, PDE4B, PDGFRA, PDIA3, PDS5B, PDZK1IP1, PEPD, PEX11A, PEX5, PFKFB2, PFKP, PGM2L1, PHF3, PHLDA2, PI16, PID1, PIK3AP1, PIK3CD, PIK3CG, PIK3IP1, PIK3R5, PILRA, PIM1, PIP4K2A, PKM, PLA2G4A, PLA2G7, PLA2R1, PLAC8, PLCB2, PLCE1, PLCG2, PLCL2, PLCXD3, PLD1, PLD4, PLEK, PLEKHA4, PLPP3, PLTP, PLXDC2, PLXNC1, POFUT4, POSTN, POU2AF1, PPP1R16B, PPP1R9B, PPT1, PRDM1, PRDM16, PRELP, PREX1, PRF1, PRICKLE1, PRKACB, PRKCB, PRKCD, PRKCH, PRKCQ, PRKCZ, PROS1, PROX1, PRR5L, PRRC2C, PRRG4, PRRX1, PRTFDC1, PSD4, PSIP1, PSMB8, PSMB9, PSME1, PTGFR, PTGFRN, PTGIR, PTGS1, PTPN13, PTPN22, PTPN6, PTPN7, PTPRC, PTPRE, PTPRJ, PTPRO, PVRIG, QSOX1, RAB11FIP4, RAB21, RAB27A, RAB27B, RAB29, RAB31, RAB37, RAB38, RAB3C, RAB3IL1, RAB8A, RAB8B, RABGAP1L, RAC2, RAD51B, RALGDS, RALGPS2, RAMP1, RAP2B, RARG, RASAL3, RASGRP1, RASGRP3, RASGRP4, RASSF1, RASSF2, RASSF4, RASSF5, RBL1, RBM43, RBPJ, RECK, RELN, RELT, RFX5, RGL1, RGS18, RGS4, RHBDF2, RHOH, RIGI, RIN2, RIPOR2, RNASE6, RNASEL, RNF213, ROR1, RP2, RPRM, RPS2, RPS3, RPS6KA1, RRM2, RSAD2, RSPO3, RTP4, RUNDC1, RUNX3, S1PR2, S1PR4, SAMHD1, SAMSN1, SASH3, SCAPER, SCARA5, SCIMP, SCIN, SCN3B, SDS, SELL, SELPLG, SEMA4A, SEPTIN1, SERPINF1, SETBP1, SFRP2, SGCE, SH2B3, SH2D1A, SH3BP1, SH3GL2, SH3KBP1, SH3PXD2A, SHISA2, SHMT1, SHTN1, SIT1, SKAP1, SLA, SLA2, SLAMF6, SLAMF7, SLAMF8, SLC11A1, SLC25A6, SLC26A2, SLC27A6, SLC37A2, SLC38A1, SLC38A4, SLC39A6, SLC41A2, SLC45A3, SLC45A4, SLC46A1, SLC46A3, SLC66A3, SLC6A2, SLC6A4, SLC6A6, SLC6A9, SLC7A7, SLC9A9, SLCO2B1, SLITRK6, SMAP2, SMC3, SMCHD1, SMPD3, SNX10, SNX12, SNX20, SNX30, SOCS2, SP1, SP110, SP140, SP4, SPATA13, SPC25, SPI1, SPN, SPP1, SRGN, SRPX2, ST13, ST3GAL5, ST6GAL1, STAMBPL1, STAP1, STARD4, STAT1, STAT2, STING1, STK10, STK17A, STK17B, STK26, STK4, STON2, STX11, STXBP4, STXBP6, SUCNR1, SUSD1, SUSD3, SYK, SYT9, SYTL3, TACSTD2, TAGAP, TAOK3, TAP1, TAP2, TAPBPL, TBC1D2B, TBC1D9, TBX21, TBXA2R, TBXAS1, TCF21, TCFL5, TDRD12, TENT5A, TES, TESC, TEX30, TFAP4, TFEC, TFIP11, TFPI, TFR2, TGFB3, TGFBI, TGFBR3, TH, THEMIS2, THY1, TIAM1, TIFA, TIMD4, TIPE2, TLR1, TLR2, TLR3, TLR4, TLR6, TLR7, TLR8, TM9SF1, TMC8, TMEM106A, TMEM123, TMEM156, TMEM179B, TMEM200B, TMEM255A, TMEM35A, TMEM71, TMEM79, TMEM98, TMTC2, TNC, TNFAIP3, TNFRSF17, TNFRSF1B, TNFSF10, TNFSF13B, TNFSF8, TNFSF9, TNK1, TNS3, TNXB, TOP2A, TOX, TPSB2, TPST1, TRAF3, TRAF3IP3, TRANK1, TRERF1, TRIM14, TRIM21, TRIM32, TRIM38, TRIM56, TRPM2, TRPM6, TSPYL4, TTYH2, TUT7, TWIST1, TWIST2, TXK, TXNDC15, TXNDC16, TYROBP, UBASH3A, UBE2C, UBTD2, UGGT1, UNC119, USF3, UTP14A, VASH2, VAV1, VCAN, VEGFD, VGLL3, VHL, VIT, VNN1, VNN2, VPS13C, VRK2, VSIG4, VWA5A, WARS1, WAS, WASF3, WIPF1, WNT10B, WNT5A, XCR1, XPO7, ZBP1, ZBTB12, ZBTB24, ZEB2, ZFP36L1, ZFP36L2, ZNF304, ZNF436, ZNF608, ZNF646, ZNF683, ZNF70, ZNFX1, ZNRF2, ZSWIM4, ZWINT
Column: 42003_2023_4523_MOESM3_ESM.xlsx-D3-Unnamed_129
Caption: Across all 250 adipose tissue samples, a total of **1**  Supplementary Data 1-45

Genes (1143): A2ML1, ABCB8, ABCD2, ABCG1, ABHD1, ABHD11, ABHD15, ABHD2, ABHD5, ABLIM3, ACAA2, ACACA, ACAD8, ACADS, ACADVL, ACAT1, ACE2, ACER3, ACLY, ACMSD, ACO1, ACO2, ACOT6, ACP2, ACSBG1, ACSL1, ACSM1, ACSM3, ACSM5, ACSS2, ACSS3, ACTN4, ACTR3B, ACVR1C, ACYP2, ADA, ADAM11, ADAM12, ADAMTS15, ADAMTS16, ADAMTS17, ADAMTS4, ADAMTS7, ADAMTS9, ADAP1, ADCY10, ADCY4, ADCY5, ADCY6, ADGRF3, ADGRF5, ADGRG1, ADHFE1, ADIG, ADIPOQ, ADIPOR2, ADIRF, ADM, ADORA1, ADORA2A, ADRA1A, ADRA1D, ADRA2A, ADRA2B, ADRA2C, ADRB3, ADTRP, AGPAT2, AGPAT3, AIFM2, AIFM3, AIMP2, AK2, AKAP1, AKIRIN2, AKT1S1, AKT2, ALAD, ALAS1, ALAS2, ALB, ALDH1A2, ALDH1L1, ALDH2, ALDH5A1, ALDOA, ALPL, ANGPTL4, ANK3, ANKEF1, ANKH, ANKRD13B, ANKRD33B, ANKRD35, ANKRD6, ANKRD61, ANKRD63, ANKRD9, ANO1, ANO10, AOC2, AP3M2, APCDD1, APMAP, APOE, APOLD1, APPBP2, AQP3, AQP7, AREL1, ARHGEF15, ARHGEF19, ARHGEF28, ARHGEF37, ARHGEF6, ARL6IP1, ARPC1A, ARSA, ASB2, ASB5, ASGR1, ASIC2, ASPA, ASPH, ASPHD1, ASS1, ATF3, ATF7IP2, ATL2, ATOSA, ATP4A, ATP6V0D1, ATP9A, ATXN2, AUTS2, AVIL, AVPI1, AZGP1, B3GALNT1, B3GNT6, B4GALT1, BAIAP2L1, BBOF1, BCAM, BCAR1, BCKDHA, BCKDHB, BCL2, BCL6B, BCL7B, BMAL2, BMP6, BMPER, BNIP3, BRI3BP, BSG, BTBD16, BTC, BTD, BTG2, BTNL9, BYSL, C2CD4B, C8B, C8G, CA12, CA2, CA4, CA9, CACNA1A, CACNA2D3, CALCB, CAMK1, CAMK2N1, CAT, CATSPERZ, CAV2, CBARP, CBS, CCDC152, CCDC197, CCDC69, CCDC85A, CCDC85C, CCL22, CCN1, CCND2, CCNP, CCR7, CD200, CD300LG, CD320, CDC42EP4, CDH13, CDH23, CDH24, CDHR1, CDHR5, CDK18, CDK3, CDKN1A, CDNF, CDS1, CEACAM20, CEBPA, CEBPB, CELF4, CEP295NL, CFAP100, CFAP126, CFAP70, CFAP92, CFL2, CHAC1, CHCHD10, CHKA, CHL1, CHP1, CHPT1, CHRNE, CIART, CIB4, CIBAR2, CIDEA, CIDEC, CITED1, CKMT2, CLCF1, CLCN4, CLDN15, CLEC17A, CLIC4, CLIC5, CLPP, CLSTN3, CLUH, CMAS, CMIP, CMTM7, CNIH2, CNTNAP5, COL15A1, COL4A1, COL4A2, COL5A3, COMT, COQ10B, CORO2B, COX5A, COXFA4, CPEB2, CPED1, CPN2, CPNE9, CPT1B, CPXM2, CRAT, CREM, CRHR2, CRISPLD2, CRPPA, CRTAC1, CRYAB, CSMD2, CSNK2A1, CSPG4, CSRNP1, CTBS, CTF1, CTH, CTNNA3, CTSD, CTXN1, CUX1, CXADR, CXCL16, CXXC5, CYB5A, CYGB, CYLC1, CYP2D6, DAB1, DAPK2, DCAKD, DCXR, DDA1, DDIT4, DDX3X, DECR1, DEGS1, DEPDC7, DEPTOR, DGAT1, DGAT2, DGKA, DGKD, DHCR24, DIPK1C, DLL1, DMXL2, DNA2, DNAH2, DNAJB9, DOLK, DOT1L, DPYD, DQX1, DUOX1, DUOXA2, DUSP1, DUSP5, DUSP8, DYRK3, DYSF, E2F3, EBI3, ECH1, ECHDC3, ECHS1, ECI1, ECI2, EDNRB, EEPD1, EFNA4, EFTUD2, EGFR, EGR1, EGR3, EHD2, EID3, ELF5, ELL2, ELOVL3, ELOVL6, EMID1, EMP2, ENKUR, ENOX1, ENPEP, ENTREP1, EPAS1, EPHA2, EPS8L2, ERAS, ERC1, ERI2, ERICH4, ESAM, ESYT1, ETFDH, ETNPPL, EVA1C, EXD1, EXTL1, F11, FABP4, FABP5, FADS3, FAH, FAM13A, FAM184A, FAM222A, FAM222B, FAM229A, FAM241A, FAM25A, FANK1, FASN, FBRSL1, FBXO17, FBXO24, FBXO36, FBXW5, FBXW7, FERMT2, FFAR4, FGF1, FGFR2, FGFR3, FGFRL1, FHL1, FHOD1, FICD, FIGN, FITM2, FKBP5, FLAD1, FLRT1, FNTB, FOS, FOSL1, FOSL2, FOXO1, FOXP3, FRK, FRMD1, FRMPD4, FURIN, FXYD1, FXYD7, FYB2, G0S2, GABRA1, GABRB2, GADD45A, GADD45G, GAL, GALNT14, GALNT16, GALR3, GARIN1B, GARIN4, GASK1B, GATD3, GCAT, GCSH, GDE1, GDF9, GEMIN4, GEMIN8, GGT5, GHR, GIPC3, GIPR, GJC1, GLCE, GLUL, GLYAT, GLYCTK, GNG2, GOSR1, GPAM, GPAT3, GPAT4, GPC2, GPCPD1, GPD1, GPD2, GPER1, GPI, GPM6B, GPR137, GPR17, GPR179, GPR25, GPR4, GPR62, GPT2, GPX4, GRAMD1A, GRHL1, GRIA3, GRID2IP, GRIN3A, GRINA, GSC, GSDMB, GSTA1, GSTO2, GYG2, HACD2, HACL1, HADH, HADHB, HAGH, HAS1, HBEGF, HCAR1, HCAR2, HCRTR1, HDGFL2, HECW1, HERPUD1, HES6, HEY1, HEYL, HHAT, HHIPL1, HIF1A, HIF3A, HIPK2, HIPK3, HK2, HLCS, HMBS, HMGCLL1, HNF4A, HOXA4, HPN, HR, HRH3, HS3ST6, HSD11B2, HSD17B10, HSD17B12, HSD17B4, HSF2BP, HSPA12A, HSPA12B, HSPA2, HSPA9, HSPB1, HSPG2, HTATIP2, HTR6, HTR7, ID1, IDUA, IFRD1, IFT52, IGSF10, IGSF3, IHO1, IL17RC, IL17RE, IL19, IL6, INF2, INKA2, INSIG1, INSYN2A, IQCF1, IRF4, IRS2, ITGA6, ITGA7, ITIH5, ITPKC, ITPRIP, ITSN1, JAG1, JAG2, JMY, JUNB, JUND, KANK1, KAT2B, KCNA5, KCNG2, KCNH1, KCNH3, KCNIP2, KCNJ14, KCNK3, KCNK4, KCNK7, KCNN2, KCNQ4, KCP, KCTD1, KCTD6, KLB, KLC2, KLF15, KLF2, KLHDC8A, KLHL15, KLHL25, KLHL31, KRT32, KRT35, KRTCAP3, LAMB3, LAMC2, LAMC3, LANCL3, LARGE1, LAYN, LBP, LCAT, LCN2, LDHAL6B, LDHB, LDHD, LEAP2, LENEP, LEP, LGALS12, LGALS4, LGI1, LHFPL4, LIAS, LIMS1, LIPE, LIPG, LIX1, LMO4, LNP1, LNX1, LONRF3, LPAR3, LPIN1, LPIN2, LPL, LRFN4, LRP1B, LRRC36, LRRC39, LRRC69, LRRC8A, LSMEM1, LTF, LYPD6B, LYRM2, LZTS1, MACROD1, MAGIX, MAL2, MAOB, MAP1A, MAP6D1, MAP7D3, MAPK6, MARK1, MARS2, MB21D2, MBNL3, MC1R, MCAM, MCCC2, MCEE, MCRIP2, MDFI, MDH1B, MDM4, ME1, MEIOB, MEP1A, MESP1, METTL1, MFNG, MGLL, MGST1, MGST3, MICAL3, MID1IP1, MLEC, MLXIPL, MLYCD, MMD, MME, MMP15, MMP17, MMP28, MNMIP1, MOGAT1, MPC1, MPV17L, MPV17L2, MRAS, MRO, MROH2B, MROH6, MRPL37, MRPS6, MSRB1, MTARC1, MTARC2, MTFP1, MTURN, MTUS2, MUC1, MUC13, MYBBP1A, MYBL2, MYC, MYCBPAP, MYH14, MYH7B, MYO5B, MYORG, NAPA, NAPG, NCALD, NDRG2, NDUFA7, NDUFAB1, NDUFB1, NDUFS7, NES, NFASC, NFU1, NHERF2, NID2, NINJ2, NKD2, NLGN1, NME4, NME5, NME9, NMT1, NMUR1, NNAT, NNMT, NOC4L, NOCT, NOD2, NOS3, NOTCH4, NOXO1, NPC1, NPPC, NPR3, NR2E1, NR4A1, NR4A3, NRARP, NRGN, NRL, NTSR2, NUTM1, ODAD3, ODC1, OGDH, OLFM2, OPRL1, ORMDL3, OTOGL, OXSM, P2RX6, P2RY1, P2RY2, PADI1, PADI3, PALM2AKAP2, PAPPA, PAQR3, PARM1, PARVA, PC, PCBD1, PCCB, PCDH7, PCDH9, PCGF5, PCK1, PCK2, PCSK4, PCYOX1, PDE1A, PDE1B, PDE3B, PDE6A, PDE8A, PDHA1, PDHX, PDK4, PDP2, PDZD2, PEA15, PEAR1, PER1, PER2, PEX19, PFKFB1, PFKFB3, PFKFB4, PGF, PGLYRP1, PGM3, PGP, PHLDA1, PHYH, PHYHD1, PICALM, PIDD1, PIEZO1, PIK3C2A, PIK3CB, PINK1, PITPNM3, PITRM1, PITX3, PKDCC, PKHD1, PLA2G2C, PLAC8L1, PLCD4, PLIN1, PLIN2, PLIN4, PLIN5, PLK1, PLK3, PLOD3, PLPP7, PLXND1, PM20D1, PMEPA1, PNPLA2, PNPLA3, PNPO, POMGNT2, POP1, PPARG, PPIP5K1, PPM1L, PPP1R13B, PPP1R1B, PPP2R5A, PPP5C, PPTC7, PRAG1, PRAM1, PREB, PRELID3A, PRKAR2B, PRR13, PRR15L, PRR18, PRR22, PRR5L, PRRG1, PRXL2A, PSMA8, PSMD11, PSME4, PSPH, PTCH2, PTGDR, PTGDR2, PTGDS, PTGER3, PTGR2, PTPRB, PTPRH, PTPRR, PTPRS, PTPRT, PXDC1, PXDN, PXMP2, QRICH2, RAB1B, RAB3B, RAB9B, RABGEF1, RASD1, RASD2, RASIP1, RB1, RBBP8, RBM38, RBP4, RBPMS, RBPMS2, RDH8, REC8, REEP2, REN, RGCC, RGL3, RGS5, RHBDD3, RHBDL1, RHBDL2, RHBG, RHOB, RHOBTB3, RIC3, RIMKLB, RIMS3, RMC1, RNASE13, RNF128, RNF152, RNF26, RNPEPL1, ROBO4, ROPN1L, RPGRIP1, RPS6KA5, RRH, RRP12, RRP9, RTL8C, RTN4RL2, RUNDC3A, RXRG, S100A11, S100B, SACK1D, SAMD11, SATB1, SBK1, SCARF2, SCD, SCTR, SCX, SEC14L3, SEMA7A, SERAC1, SERHL2, SERINC2, SERPINB5, SERPIND1, SESN2, SEZ6L2, SFRP5, SFXN5, SGCD, SGK2, SGPL1, SH2D3C, SHB, SHD, SHISA4, SHROOM3, SHROOM4, SIK1, SIK2, SIRAL2, SIRT3, SIX1, SKA3, SLC10A1, SLC12A3, SLC16A2, SLC16A4, SLC16A5, SLC16A6, SLC16A9, SLC1A2, SLC1A5, SLC20A2, SLC22A23, SLC22A3, SLC22A4, SLC24A1, SLC24A3, SLC25A1, SLC25A16, SLC25A22, SLC25A25, SLC25A33, SLC25A34, SLC25A4, SLC25A41, SLC25A44, SLC26A8, SLC26A9, SLC27A2, SLC28A1, SLC2A4, SLC32A1, SLC34A3, SLC35A4, SLC36A3, SLC38A8, SLC39A4, SLC39A8, SLC43A2, SLC43A3, SLC44A3, SLC4A5, SLC6A16, SLC6A20, SLC7A1, SLC7A10, SLC7A4, SLC7A5, SLC7A8, SLC9A5, SLCO1C1, SLCO4A1, SMCO2, SMIM3, SMOC1, SMOC2, SMTN, SNAI1, SNAPC1, SNCG, SNTB1, SOD3, SORBS1, SORCS2, SORD, SORL1, SORT1, SOST, SOX17, SOX18, SOX5, SOX6, SOX7, SPAAR, SPARC, SPATA20, SPATA6L, SPATA9, SPIRE2, SPMIP11, SPNS1, SPRY3, SPRY4, SPTBN2, SREBF1, SRGAP1, SRSF6, SS18, SSUH2, STAG3, STK31, STK40, STMN1, SYCP3, SYT17, SYVN1, TACC1, TAF4B, TALDO1, TBATA, TBC1D20, TBX3, TCAIM, TCEA3, TCF15, TCF7L1, TCIM, TDRD9, TEAD1, TECR, TECTB, TENM2, TENM4, TFB2M, TGFBR3L, THAP6, THEM4, THEM5, THRSP, TIMM17A, TIMP4, TINAGL1, TIPARP, TKT, TLCD2, TLE2, TLE4, TLE7, TLN1, TM7SF2, TMBIM6, TMC6, TMCC1, TMCC3, TMEM120B, TMEM132E, TMEM150A, TMEM182, TMEM204, TMEM236, TMEM72, TMEM86B, TMEM88, TMIE, TNFRSF21, TNFRSF6B, TNK2, TNS1, TOLLIP, TOMT, TOP1, TP53INP1, TP53INP2, TPBGL, TPP1, TRABD2B, TRARG1, TRH, TRIB1, TRIM63, TRPM3, TRPM5, TRPS1, TSACC, TSC22D1, TSKS, TSPAN13, TSPYL6, TSSK3, TST, TTC12, TTC7B, TTC9B, TTLL6, TTPA, TUBA1A, TUBA1C, TUBB2A, TUBB4B, TXNRD1, UBALD1, UBIAD1, UCP1, UCP2, UPP1, UROS, USP2, USP40, USP53, VCL, VEGFA, VEGFB, VGF, VKORC1L1, VLDLR, VMA22, VPS37C, VSIG2, VSTM2B, WDR64, WDR86, WDR93, WDR97, WFDC1, WFS1, WIPF3, WNK1, XK, XKR4, XPNPEP2, YBX2, YJEFN3, YWHAG, ZBED3, ZBTB21, ZBTB46, ZC2HC1B, ZC3H12A, ZDHHC13, ZDHHC2, ZFAND5, ZFP36, ZMAT1, ZMYND12, ZNF219, ZNF414, ZNF462, ZNF503, ZNF550, ZNF580
Column: 42003_2023_4523_MOESM3_ESM.xlsx-D3-Unnamed_132
Caption: Across all 250 adipose tissue samples, a total of **1**  Supplementary Data 1-45

Genes (942): ABCG2, ABCG8, ABRACL, ACAN, ACKR4, ACKR5, ACOT8, ACOX2, ACRBP, ACSL5, ADAMDEC1, ADAMTS13, ADAMTS14, ADAMTS3, ADAMTSL1, ADAMTSL2, ADAMTSL3, ADCY3, ADD2, ADGRG2, AGPAT4, AHNAK2, AHR, AIF1, AKR1C3, AMIGO1, AMZ1, ANGPT4, ANGPTL5, ANKLE1, ANKRD13D, ANKRD55, ANKS1B, ANO4, APOBEC3F, APOD, APRT, ARMH4, ARRB2, ARSJ, ART4, ASAH1, ASB13, ASPN, ATP6V1G3, ATP8B4, AXIN2, B2M, B3GALT2, B3GAT2, B3GNT7, B4GALNT4, B4GALT4, B4GALT6, B9D2, BAMBI, BANK1, BATF, BATF2, BAX, BCAS4, BCAT1, BCL2A1, BCL2L15, BCL7C, BEAN1, BEND5, BHLHE22, BLVRA, BMF, BMP3, BMP4, BNC1, BTBD8, C1QA, C1QC, C1QTNF3, C1QTNF7, C1R, C1S, C2, C5AR2, C6, CACNA1D, CACNA1E, CADM4, CALHM5, CALML4, CARMIL3, CASP8, CBLN4, CCDC136, CCDC141, CCDC146, CCDC160, CCDC166, CCDC190, CCDC28B, CCDC3, CCDC8, CCL21, CCL5, CCN4, CCND1, CCR5, CCRL2, CD1D, CD200R1, CD247, CD2BP2, CD302, CD3G, CD53, CD8A, CD8B, CDC14A, CDCA7, CDCP1, CDH1, CDH11, CDO1, CDRT4, CELA1, CELSR1, CENPK, CEP131, CEP19, CEP250, CFAP251, CFI, CGNL1, CH25H, CHAF1B, CHCHD6, CHGA, CHRNA7, CLDN19, CLDN3, CLEC3B, CLIC2, CMKLR1, CNRIP1, COL11A1, COL14A1, COL16A1, COL28A1, COL8A1, COLEC12, CPE, CPNE5, CPZ, CR2, CRABP1, CRLF1, CROCC2, CRYBA4, CRYBB1, CRYBG2, CRYM, CSGALNACT1, CTSK, CTSS, CTSW, CTTNBP2, CXCL10, CXCL13, CXCL14, CXCL6, CXCR6, CYB561, CYBB, CYSLTR1, DACT1, DCLK1, DCLK3, DCN, DENND10, DHDH, DHX58, DIPK2A, DISP1, DIXDC1, DKK2, DLG3, DOK1, DPP4, DRC4, DRD1, DRP2, DTNB, DUSP19, DUSP26, EBPL, ECSCR, EDARADD, EDIL3, EEF1B2, EEF1G, EFEMP2, EFS, EIF2S3, EIF3M, ELAPOR2, ELOVL4, EMILIN3, EMP3, EMX2, ENC1, ENO2, ENTPD2, ENTREP2, EPB41L3, EPDR1, EPHA4, EPHA7, EPHB3, EPS8L1, EPSTI1, ERAP2, ERFE, ERICH5, ETV1, EVA1A, FADS6, FAIM2, FAM107B, FAM124A, FAM124B, FAM13C, FAM170B, FAM171B, FAM180A, FAM180B, FAM184B, FAM20A, FAM216B, FAM43B, FAM81A, FAP, FAR2, FAS, FBLN1, FBLN5, FBLN7, FBN2, FBXL3, FBXO48, FCER1A, FCER1G, FCGR1A, FCGR3A, FCHSD1, FCRL1, FCRL6, FEZ1, FGF16, FGF18, FGF7, FGF9, FIBIN, FKBP7, FLRT3, FLT4, FMN1, FMOD, FNDC4, FNDC5, FOLR2, FOLR3, FOXD1, FOXD2, FOXF2, FOXL1, FOXO6, FOXP2, FRMD4B, FRMD7, FSIP1, FSTL3, FUNDC1, FZD10, FZD2, GABRA2, GABRA3, GABRQ, GALK2, GALNT12, GALNT15, GALNT3, GARNL3, GBP6, GCA, GCNT4, GCSAML, GDNF, GDPD1, GDPD5, GFAP, GFRA4, GGT7, GJC3, GJD3, GLI1, GLIPR2, GLRB, GLRX, GLT8D2, GMFG, GNA14, GNAZ, GNG8, GNLY, GPC4, GPR156, GPR19, GPR37, GPX1, GRAMD2B, GRAP2, GREM1, GRIK5, GTSF1, GULP1, GZMM, HAND2, HAS2, HAS3, HBB, HCN1, HCN4, HCST, HDAC11, HEBP1, HERC5, HEXB, HFE, HHIP, HHIPL2, HMGN5, HMX1, HOPX, HOXA13, HOXB6, HOXB7, HOXB8, HOXC8, HOXC9, HOXD10, HOXD13, HPCAL4, HPGD, HPGDS, HRCT1, HS3ST2, HSD3B7, HTR1B, HTR2B, IDO1, IFI35, IFI44L, IFI6, IFIT2, IFIT3, IFT22, IGF1R, IGFBP2, IGLON5, IL10, IL15, IL15RA, IL17RB, IL18, IL25, IL27, IL31RA, IL7, INHBA, INKA1, IRF1, IRF3, IRX1, ISG20, ITGA9, ITGB4, JADE2, JAKMIP3, KANK2, KARS1, KAZALD1, KCNA1, KCNAB3, KCNK1, KCNN1, KCNN3, KCNN4, KCNS2, KCNT2, KCTD11, KCTD12, KHDRBS3, KIAA1549L, KIAA1755, KIF1A, KLF5, KLHL14, KLHL4, KLK10, KLK4, KLK7, KLRF1, KNSTRN, KRT18, KRT19, KRT222, KRT8, KRT80, KYNU, LAD1, LAIR1, LARP6, LAT, LAT2, LCA5, LEPR, LGI2, LGR5, LHFPL6, LIF, LIN9, LIPC, LIX1L, LMBR1L, LMO2, LMO3, LMTK1, LPAR5, LRRC15, LRRC49, LRRC75A, LRRTM1, LST1, LTBP2, LUM, LURAP1L, LY96, LYPD6, LYSMD2, LYVE1, MAGEE2, MANSC1, MAP1LC3C, MAP3K7CL, MAPK13, MARCKS, MARCO, MATK, MBOAT1, MBP, MCEMP1, MCTP2, MCUB, MDK, MEGF6, MEIS2, MEOX1, MEST, MEX3B, MID1, MIPOL1, MISP3, MITD1, MLKL, MLLT3, MLPH, MMP14, MMP27, MMRN1, MOK, MORN1, MPP7, MPPED2, MPZ, MPZL2, MRAP2, MS4A7, MSANTD3, MSC, MSLN, MTMR7, MVB12A, MXI1, MYBL1, MYL2, MYL6B, MYO7A, NAB2, NANOS1, NCCRP1, NCMAP, NDP, NEGR1, NEIL3, NEK11, NGEF, NGFR, NIBAN3, NIM1K, NKG7, NMI, NOP53, NOVA1, NOX4, NOX5, NPAS1, NPL, NPY5R, NR1D1, NR2F1, NRG1, NRN1, NRXN2, NSG1, NSMCE1, NT5C, NT5E, NUCB2, NUGGC, NUPR1, NXPH3, NXPH4, NXT1, NYNRIN, OC90, OCA2, ODAD2, OGFR, OLFML3, OSBPL5, P2RY12, P2RY13, P2RY14, P4HA1, PAFAH1B3, PAGR1, PAK1, PALM3, PAPPA2, PARD6G, PARP14, PARP8, PARP9, PAX6, PCDH10, PCDH17, PCDH18, PCYOX1L, PDCD1LG2, PDCD4, PDE4B, PDGFC, PDGFRL, PDLIM4, PDPN, PDZK1IP1, PDZRN4, PERP, PFDN5, PFDN6, PFKFB2, PGAP4, PHKA2, PHLDA2, PHLDB3, PHOX2A, PID1, PIGX, PIK3IP1, PKHD1L1, PKP1, PLA2G4A, PLAC8, PLCD3, PLCXD3, PLD1, PLEKHA4, PLP1, PLPP3, PLPPR5, PLSCR4, PLSCR5, PLXDC2, PLXNA4, PMP22, POC1B, PPEF1, PPIB, PPL, PPP1R16B, PRDM6, PRDX4, PRF1, PRIM1, PRKCZ, PROKR2, PROS1, PROX1, PRR15, PRR16, PRRG3, PRRG4, PRRX1, PRRX2, PRSS33, PRX, PRXL2B, PSIP1, PSMB10, PSMB8, PSMB9, PSMC3IP, PSME1, PSME2, PSMG4, PTGFR, PTPN18, PTPRO, PTPRU, PURG, PVRIG, QRFPR, RAB13, RAB15, RAB29, RAB34, RAB39A, RAB3A, RAB3IL1, RAB40B, RABGAP1L, RACK1, RALGDS, RALGPS2, RAP2B, RAPGEF5, RASGRP3, RASSF10, RASSF9, RBFOX3, RBM43, RCN3, RDM1, REC114, RECK, RELN, RENBP, RETN, RFC4, RGS10, RGS22, RGS4, RGS7, RHOD, RHOJ, RIGI, RILPL2, RIMS2, RIN2, RIPK4, RIPPLY2, RNASE6, RNASEH2A, RNASEL, RNF112, RNF182, RNF39, ROBO3, RPH3A, RPL10, RPL10A, RPL11, RPL12, RPL13A, RPL14, RPL18, RPL21, RPL22L1, RPL23A, RPL24, RPL27, RPL27A, RPL29, RPL3, RPL32, RPL35, RPL35A, RPL36A, RPL37, RPL5, RPL6, RPL7A, RPL8, RPS10, RPS11, RPS14, RPS15A, RPS17, RPS18, RPS19, RPS2, RPS20, RPS21, RPS24, RPS27, RPS27A, RPS3, RPS3A, RPS4X, RPS5, RPS6, RPS7, RPS8, RPS9, RSPO1, RTKN, RTN4RL1, RTP4, S100A1, S100A13, S100A2, S100A4, S1PR2, SAMD13, SAMD14, SAMD3, SAP30, SAPCD1, SBSPON, SCAMP5, SCG5, SCN2A, SCN3A, SCN3B, SCN8A, SCRG1, SELE, SELENOM, SEMA3A, SEMA3B, SEMA3D, SEMA3E, SEMA6A, SERGEF, SERPINA1, SERPINA5, SERPINE2, SERPINF1, SFRP1, SFRP4, SGCE, SH2D1A, SH3GL2, SH3TC1, SHISA3, SHMT1, SHTN1, SIM1, SIT1, SKAP1, SKIDA1, SLC27A6, SLC31A2, SLC43A1, SLC45A3, SLC45A4, SLC5A10, SLC5A2, SLC7A7, SLC9B2, SLCO2B1, SLIT2, SMAD1, SMPDL3B, SNCA, SNCAIP, SNRNP35, SNX24, SOCS2, SOSTDC1, SOWAHA, SOX12, SOX8, SP110, SP140, SP9, SPATA3, SPIN4, SPINK5, SPINT1, SPON2, SPSB2, SPSB4, SRPX2, SSX2IP, ST13, ST3GAL5, STAB1, STAP1, STAT1, STC2, STEAP1, STEAP2, STING1, STK17A, STK32B, STMN2, STX10, STX1B, STXBP6, SULF2, SUSD2, SUSD4, SVEP1, SYT2, SYT7, TAB1, TAFA5, TAP2, TAPBPL, TARS3, TBX1, TBX5, TC2N, TCEAL4, TCEAL9, TCF21, TEKT3, TENT5A, TEX9, TFAP4, TFPI, TG, TGFBR3, TH, THBS3, THBS4, THEMIS2, THSD1, TIAM2, TIFA, TIMD4, TIPE3, TLL1, TLR10, TMEM108, TMEM121, TMEM130, TMEM14A, TMEM160, TMEM176A, TMEM221, TMEM255B, TMEM273, TMEM35A, TMEM37, TMEM54, TMEM61, TMEM98, TMOD1, TNFRSF11A, TNFRSF19, TNFSF10, TNFSF13B, TNFSF18, TNMD, TNNT1, TNNT2, TOMM7, TPMT, TPST1, TPT1, TRAF3IP3, TRANK1, TRAPPC3L, TREM1, TRIM16, TRIM21, TRIM29, TRIM6, TSPAN5, TSPAN6, TTR, TWIST2, TXNDC16, TXNDC17, UBA7, UCHL1, UNC119, UNC13C, UPK1B, UQCRH, UTP14A, UXT, VAMP5, VAV1, VCAN, VEGFC, VEGFD, VEPH1, VGLL3, VIPR2, VIT, VNN1, VNN2, VSIG4, WDR38, WLS, WNK4, WNT10B, WNT11, WNT4, WNT6, WNT9A, XAF1, XRCC5, ZBED8, ZBP1, ZBTB12, ZBTB7C, ZCCHC18, ZDHHC21, ZNF114, ZNF174, ZNF277, ZNF385B, ZNF395, ZNF484, ZNF521, ZNF619, ZNF696, ZNF804A, ZSCAN2, ZWINT
Column: 42003_2023_4523_MOESM3_ESM.xlsx-D3-Unnamed_135
Caption: Across all 250 adipose tissue samples, a total of **1**  Supplementary Data 1-45

Paper: PMC9908986 (part 6 of 13)
